Source: Rummagene, which extracts columns of genes from supplementary tables. Genes are given as human symbols even where the study used another organism, and not in the table's order.

Genes (33): CNGB3 ALPK2 CTSH SNPH CYP7B1 RARB NTM PREX2 MEAK7 DOCK1 PLCB1 NIPBL NDST2 PPP1R12A TOP2B CEMIP PRKDC BAZ1B ZSWIM8 ABHD17C KCTD16 FUT8 SGK3 KCNJ6 SYT1 BMP1 DYSF GPM6A ITLN2 CD81 FGF10 SKAP1 CELF4
Column: 12864_2024_Article_10520.nxml-Table_2-P-value4

Genes (8): WNT2B POLH MYO1E RORA PPARD CYP19A1 LYN PAPPA2
Column: 12864_2024_Article_10520.nxml-Table_3-P-value4

Genes (53): UST PHTF1 RARB ACBD6 SKAP1 DYSF PPP1R12A SYT1 MORF4L1 CELF4 SGK3 ADGRF1 KCTD16 PLCB1 TOP2B COL8A1 SLC35D1 SNPH ST7L ITLN2 CD81 BMP1 PRKDC YTHDF3 DOCK1 PHYHIP CTSH NIPBL FUT8 CSMD1 MTR BCL9 CPA6 ALPK2 RNF115 NDST2 USP42 ANAPC1 CYP7B1 GLIPR1 ADARB1 PREX2 MEAK7 ABHD17C NTM FGF10 CNGB3 KCNJ6 ZSWIM8 BAZ1B GPM6A CEMIP TTF2
Column: 12864_2024_10520_MOESM1_ESM.docx-2-Gene

Genes (13): POLH RORA CSMD2 GRB14 PAPPA2 WNT2B CYP19A1 MRPS18A ST7L RSPH9 XPO5 MYO1E LYN
Column: 12864_2024_10520_MOESM1_ESM.docx-3-Gene

Genes (26): ST18 CHCHD7 TAF11 NAP1L5 TMEM68 TOX GSG1L PPARD PLAG1 FAM13A XKR4 FAM110B MOS ANKS1A LYN PTPN21 SDR16C5 HERC3 FAM184B UBXN2B PRKDC SNTG1 BPNT2 SPIDR PPDPFL NSMAF
Column: 12864_2024_10520_MOESM1_ESM.docx-5-Gene

Paper: PMC11188527
